Paper: PMC3326008
Gene lists read by software from the paper's tables and supplementary files (Rummagene). Names were converted to human gene symbols, whatever the organism studied; row order is not kept.

Column: pone.0032283.pdf-1-Genes_name
Genes (13): A4GALT DCC EPHA1 EPHB1 NTN1 ROBO1 ROBO2 ROBO3 SEMA3B SEMA3F SLIT1 SLIT2 SLIT3
